Paper: PMC11995009
Gene lists read by software from the paper's tables and supplementary files (Rummagene). Names were converted to human gene symbols, whatever the organism studied; row order is not kept.

Column: bbaf159.nxml-Table_6-CircRNA
Genes (10): ANP32B, TAGLN2, PYGB, PLOD1, NOP53, LGALS3BP, FLNB, HSP90B1, JUP, ARID1A

Column: bbaf159.nxml-Table_6-CircRNA_1
Genes (10): PRRC2A, KDELR2, KDELR1, CTSB, FN1, TFAP2A, CXCL1, SMC1A, HNRNPA2B1, CALD1
